Paper: PMC4579387
Source: Rummagene, which extracts columns of genes from supplementary tables. Genes are given as human symbols even where the study used another organism, and not in the table's order.

Column: 40575_2014_Article_8.nxml--Gene
Caption: genes were chosen based on reported associations to human forms of monogenic diabetes (Table **3**)  Genes and SNPs used in the study and type of human monogenic diabetes that has been associated with the geneABCC8BLKCelEIF2AK3FOXP3HNF1AHNF1BHNF4AINSKLF11MTTL1PAX4PDX1PTF1ARFX6WFS1ZFP57ZAC1/PLAG1
Genes (15): PTF1A, BLK, PDX1, ABCC8, EIF2AK3, KLF11, RFX6, HNF1A, HNF1B, WFS1, FOXP3, PAX4, INS, HNF4A, ZFP57
